Paper: PMC11570969
Gene lists read by software from the paper's tables and supplementary files (Rummagene). Names were converted to human gene symbols, whatever the organism studied; row order is not kept.

Column: main.nxml-Table_1-Unnamed_0
Genes (6): SCN10A SCN3A SCN9A SCN1A SCN5A SCN2A
